Gene lists read by software from the paper's tables and supplementary files (Rummagene). Names were converted to human gene symbols, whatever the organism studied; row order is not kept.

Genes (18): SLC7A5, VEZT, GOLGA8B, DCLRE1A, LRRC47, GLOD4, ERRFI1, MOV10, AHCYL1, NFIL3, TAGLN2, KDM6B, CAB39, RIT1, ZNF544, PIGS, FAM32A, SEMA4A
Column: EMBR-19-e44767.nxml--Unnamed_1
Caption: those genes had a significant effect on TCN sensitivity in both cell lines (Table **1**)  MTS assay of candidate genes selected for siRNA screeningGene symbolGene set analysisRIT1ZNF544VEZTJMJD3AHCYL1FAM32ADCLRE1ATAGLN2GOLGA8BLRRC47SEMA4ANFIL3PIGSMOV10CAB39GLOD4SLC7A5ERRFI1

Genes (6): FAM32A, KDM6B, VEZT, ZNF544, RIT1, AHCYL1
Column: EMBR-19-e44767-s002.xlsx-Sheet1-Unnamed_5
Caption: those gene expression levels were also associated with TCN IC50 with P < 10−3 (**Table EV1**)  Table EV1  Click here for additional data file

Genes (24): SST, SEMA4A, PIGS, FGF9, SELP, SLC7A5, GOLGA8B, MSI1, MOV10, ZNF385C, TAGLN2, CAB39, PCDH9, NFIL3, PYY, LRRC47, SSTR5, DSCAM, WWTR1, ZNF862, DCLRE1A, ERRFI1, ATP5PO, GLOD4
Column: EMBR-19-e44767-s003.xls-p_10-3-Unnamed_1
Caption: was initiated. Our gene‐level association with IC50 identified 26 genes with P < 0.001 (**Table EV2**)  Table EV2  Click here for additional data file

Paper: PMC5835844
